Paper: PMC7795138
Source: Rummagene, which extracts columns of genes from supplementary tables. Genes are given as human symbols even where the study used another organism, and not in the table's order.

Column: cancers-13-00142.nxml--Cytokine
Caption: the brain, and mediating the immune response to the metastatic lung cancer cells [3] (**Table 1**)  Cytokines reported to have a role in lung cancer brain metastasesTGF-β1Damage the endothelial glycocalyx, which subsequently improves the transmigration of metastasizing cells across the blood-brain barrier (BBB)SMAD6INHBCPREP1CCL2VisfatinTNF-αCystatin CCathepsin LIGFBP7VEGFCEMIPMIFIL-8PAI-1IL-6Induces PD-L1 expression in myeloid cellsCSF-1IL-2IL-7Nitric oxideRCASFasLHGF
Genes (12): CCL2 CCL4 CCL5 CX3CL1 CXCL10 CXCL12 CXCL13 ICAM1 IGFBP7 IL6 TNF VEGFA
